Gene lists read by software from the paper's tables and supplementary files (Rummagene). Names were converted to human gene symbols, whatever the organism studied; row order is not kept.

Genes (7): BLTP1, FST, RCBTB2, RENBP, RGN, SLC22A12, YES1
Column: main.nxml--Criterion
Caption: residential status. The results on gender differences in mate selection criteria are presented in **Table 4**  Number and percentage of responses to each criterion by genderYesAGECRTEDUFEDFSAFSTPAPPATPRFRLGRGNRST

Paper: PMC8246383
